Gene lists read by software from the paper's tables and supplementary files (Rummagene). Names were converted to human gene symbols, whatever the organism studied; row order is not kept.

Genes (12): AKT1, IGF1R, BMP15, BCL2, SMAD1, ACTB, AMH, CASP3, IGF1, GDF9, AMHR2, CASP9
Column: v1.xml-Table_1-Gene

Paper: PMC13511258
